Source: Rummagene, which extracts columns of genes from supplementary tables. Genes are given as human symbols even where the study used another organism, and not in the table's order.

Genes (9): IL10, CXCL10, IL2, IL6, IL13, CXCL13, IL4, CCL2, CX3CL1
Column: Table_1.docx-1-Unnamed_0

Genes (10): IL4, CXCL10, ADIPOQ, CX3CL1, IL2, IL13, CXCL13, IL10, CCL2, IL6
Column: Table_1.docx-2-Unnamed_0

Paper: PMC12270890
